Paper: PMC9393262
Source: Rummagene, which extracts columns of genes from supplementary tables. Genes are given as human symbols even where the study used another organism, and not in the table's order.

Column: fimmu-13-916778.nxml--Target
Caption: thus, JAK inhibitors also play an indispensable role in allergic disease treatment (107–114) ( **Table 1**)  Drugs targeting Th2A cellsIL-4IL-5IL-9IL-13IL-33TSLPIgEJAK1JAK1/2JAK1/JAK2/JAK3/TYK2
Genes (6): IL9, JAK1, TSLP, IL4, IL5, IL13
